Paper: PMC11431121
Source: Rummagene, which extracts columns of genes from supplementary tables. Genes are given as human symbols even where the study used another organism, and not in the table's order.

Column: genes-15-01208.nxml-Table_3-Gene
Genes (21): AKT1, ARHGEF1, CAMK2D, CCDC6, CDK2, CDK4, CDK6, EGFR, EML4, FN1, GNAS, GNB2, GSK3B, HDAC1, HSP90B1, MAP2K2, MAPK8, MSH6, RAC1, SMAD3, STAT1
